Source: Rummagene, which extracts columns of genes from supplementary tables. Genes are given as human symbols even where the study used another organism, and not in the table's order.

Genes (24): ATP6V0A4 BCR CNOT1 CNOT10 CNOT11 CNOT12 CNOT3 CNOT6 CNOT6L CNOT7 CNOT8 CNOT9 DDX20 NCBP1 RAB3GAP2 RANBP9 TCF25 TNRC6B USP15 USP47 USP9X WDCP YTHDF1 ZNF217
Column: v1.xml-TABLE_1-Gene_name

Genes (184): ABT1 ACSS1 ADAMTS14 ADCK2 ADGRE2 ADGRE5 ADPGK AGPAT2 ALG5 ALKBH3 APCDD1L APH1A ATRAID BATF BAX BCL7C BMS1 BRMS1 CAB39L CASP4 CBY1 CCDC163 CCDC17 CCDC80 CCDC85B CD276 CDK2AP2 CEL CHAC1 CHST12 CHST14 CKAP4 CLDN6 CNKSR3 COMMD5 CPS1 CRB2 DAG1 DDIT4 DHDH DOK3 DOLK DPEP1 ECE1 EFNA3 ELK3 ELP4 EMC3 ENDOG ETHE1 EXT2 EXTL3 F8A3 FAM174B FBXW10 FERMT3 FGFR3 FLNC GLB1 GLMP GNA12 GPRC5B GRIN2C GSTM1 GSTM4 HAPLN3 HOXB13 HSD17B10 HSPA1A HSPA1B HSPB1 HSPH1 HYAL3 ID3 IGSF8 ILDR2 IMP3 INSIG1 ISOC1 ISYNA1 JDP2 JUND KBTBD3 KIAA2013 KLK1 KRT13 LFNG LMAN2 LMAN2L LOC114841035 LRFN3 LTB4R LYPD1 MALL MARCHF3 MED30 MGAT1 MGAT2 MRPL24 MSMO1 MST1 MT1F MT1X MVK NEU1 NPC1 NPY4R NR1D1 NR2F6 NRM NTM ODAD1 OPN3 P3H1 PADI1 PARD6A PCDHB13 PCDHB2 PCK2 PDE4D PDGFRL PDIA4 PFDN2 PGD POMT1 PPIB PPP4C PRR9 PSMD9 PTAFR PTGES PYM1 QSOX1 RARRES2 RCC1L RILPL2 RNF26 RYR2 SAMD5 SBK1 SCML1 SEC11C SEC61A1 SEM1 SERPINH1 SIAH2 SLC10A3 SLC26A9 SLC2A11 SLC43A2 SLC61A1 SLCO2A1 SLFN5 SPINK4 SRPK3 SSR2 ST14 SURF4 SVBP SYT8 TAX1BP3 TENM3 TIMM22 TLCD3A TLNRD1 TM2D3 TMEM216 TMEM250 TMEM38A TMEM51 TOR3A TSC22D1 TSPAN5 TXNDC5 UBE2S UPK2 UPK3B VOPP1 WDR83OS XYLT1 YWHAH ZBED2 ZNF235 ZNF331
Column: jvi.01371-26-s0005.xlsx-All_differntially_expressed-Table_S2_mRNA-Seq_Data_for_AGS_Cells_with_and_without_Dox-induced_expression_of_BRRF1_and_dox_treatment_negative_controls

Genes (41): ADAMTS14 ALG5 CAB39L CCDC163 CRB2 DHDH DPEP1 EFNA3 EMC3 FBXW10 FGFR3 FLNC KBTBD3 KLK1 KRT13 LFNG LOC114841035 MRPL24 MST1 NPY4R NR1D1 NTM ODAD1 PADI1 PDE4D PRR9 PTGES RARRES2 SCML1 SEC11C SLC26A9 SLC2A11 SPINK4 SYT8 TM2D3 TSC22D1 UPK2 UPK3B ZBED2 ZNF235 ZNF331
Column: jvi.01371-26-s0005.xlsx-top_upregulated-Unnamed_0

Genes (69): ADCK2 AGPAT2 BAX BCL7C CBY1 CCDC17 CCDC85B CD276 CDK2AP2 CHST12 CHST14 CKAP4 CLDN6 DAG1 DDIT4 DOK3 ECE1 ELP4 ETHE1 EXTL3 F8A3 GLB1 GPRC5B GRIN2C GSTM1 HSPA1A HSPA1B HSPB1 ID3 ISOC1 JDP2 LMAN2 LMAN2L LRFN3 LYPD1 MALL MARCHF3 MSMO1 NR2F6 NRM OPN3 P3H1 PARD6A PCDHB2 PDGFRL PDIA4 POMT1 PPIB PYM1 RILPL2 RYR2 SAMD5 SEM1 SERPINH1 SIAH2 SLC10A3 SLC43A2 SLCO2A1 SLFN5 SSR2 TIMM22 TMEM216 TMEM250 TOR3A TSPAN5 UBE2S WDR83OS XYLT1 YWHAH
Column: jvi.01371-26-s0005.xlsx-top_downregulated-Unnamed_0

Paper: PMC13776706
